Source: Rummagene, which extracts columns of genes from supplementary tables. Genes are given as human symbols even where the study used another organism, and not in the table's order.

Genes (14): BRCA1 WRN TERT ATR PARG ATM PARP1 RB1 TP53 E2F4 PIF1 BLM HELB CDKN2A
Column: ijms-25-12151.nxml-Table_1-Time_h

Paper: PMC11594347
